Paper: PMC3313010
Gene lists read by software from the paper's tables and supplementary files (Rummagene). Names were converted to human gene symbols, whatever the organism studied; row order is not kept.

Column: v1.xml-Table_1-Gene_region
Genes (27): RASGRP3, IRF5, TNFAIP3, BANK1, FCGR3A, DDX6, BLTP3A, PRDM1, SLC15A4, UBE2L3, PTPN22, ITGAM, TNFSF4, MECP2, IKZF1, STAT4, IL21, TNIP1, ETS1, IL10, ATG5, PDCD1, PXK, PTTG1, CTLA4, JAZF1, FCGR2A
